Source: Rummagene, which extracts columns of genes from supplementary tables. Genes are given as human symbols even where the study used another organism, and not in the table's order.

Genes (14): ACAA1 ACLY ALCAM ANXA6 C6orf58 CRTAP FLNC FSCN1 GSTO1 PHGDH PLIN3 SCRN1 VAT1 WDR1
Column: jcmm0018-0568-sd1.docx-3-Gene
Caption: Table S1. Summary of up-regulated TCs proteins (more than twofold) versus FBs 5th day.Table S2. Summary of up-regulated FBs proteins (more than two-fold) versus TCs 5th day.Table S3. Summary of up-regulated TCs proteins (more than two-fold) versus FBs 10th day.Table S4. Summary of up-regulated FBs proteins (more than two-fold) versus TCs 10th day

Genes (9): ANXA3 CYB5A FLNB ICAM1 MYH10 MYH14 NAMPT PLOD2 PTGIS
Column: jcmm0018-0568-sd1.docx-4-Gene

Paper: PMC4000110
